Source: Rummagene, which extracts columns of genes from supplementary tables. Genes are given as human symbols even where the study used another organism, and not in the table's order.

Genes (15): MARCO, ADAMTS13, OIT3, CRHBP, CFP, DNASE1L3, ECM1, COLEC10, ANGPTL6, LIFR, FCN2, PLSCR4, APOF, FCN3, CSRNP1
Column: fmolb-12-1681888.nxml-TABLE_2-Gene

Paper: PMC12832532
